Gene lists read by software from the paper's tables and supplementary files (Rummagene). Names were converted to human gene symbols, whatever the organism studied; row order is not kept.

Genes (12): RBM10, ZC3H7B, RBM6, HNRNPA2B1, UPF1, TARDBP, CSTF2, MOV10, HNRNPH1, ADAR, WDR33, CSTF2T
Column: pone.0193898.s006.xlsx-Sheet1-Unnamed_1
Caption: Several interactions between lncRNAs selected above and RNA-binding proteins were found as shown in **S4 Table**  Interaction of selected lncRNAs with proteins.We used NPInter database to search the experimentally verified association between lncRNAs and proteins [41], and listed the pairs of lncRNA and interacting protein. The experimental method to identify these associations was also shown.(XLSX)  Click here for additional data file

Paper: PMC5834194
